Paper: PMC12376019
Source: Rummagene, which extracts columns of genes from supplementary tables. Genes are given as human symbols even where the study used another organism, and not in the table's order.

Column: BIES-47-e70041.nxml-TABLE_1-Gene_genomic_region
Genes (8): APP, ARHGAP11B, ASPM, FZD8, LRRC37B, NPAS3, PPP1R17, TBC1D3
